Paper: PMC6176546 (part 2 of 2)
Source: Rummagene, which extracts columns of genes from supplementary tables. Genes are given as human symbols even where the study used another organism, and not in the table's order.

Column: Table_5.XLS-sTable5_proteins_Mouse_Rat_Marm-gene; Table_5.XLS-sTable5_proteins_Mouse_Rat_Marm-gene_label
Caption: Supplementary Table **S5**  SWATH data tables for the mouse, rat, marmoset vs. human comparison in “Plasticity-Related Proteins.”  Click here for additional data file
Genes (1760): RPS18 CDC37 PDE1B NDUFV1 GFRA2 ATP1B3 VDAC1 SSBP1 ECHS1 GPS1 HYOU1 KLC2 PHACTR1 PLS3 CAMKK2 ARL3 PPP5C CALB2 PSMD2 VPS33B MAPT OCIAD2 HSD17B10 PLXNA4 CADPS2 LNPEP HSPA12A PSMA7 HSPA1B GDAP1L1 GPX1 SIRT3 DNM2 ATP6V1G1 PARK7 HSPD1 DAAM2 CRKL RHOT2 DSTN CORO2B DCTN3 PCLO TWF2 PSMD1 RPS11 NCDN ARHGAP1 LARP1 PSMA3 CNKSR2 SYT1 NT5DC3 SLC1A3 CAPN2 DNAJB1 DLGAP3 NDUFA3 USP14 VPS4B MBOAT7 ITGAV RPL13 MARK2 CACNA1E RAB23 CEP170 CSRP1 PIK3C3 CRYZ PSMB6 IDH3G ADD1 PSMC5 SLC17A6 VGF SNX12 ATP5PO PDPK1 SEC24C DLGAP4 TTC9B VPS50 ST13 TRIM2 ARPC5 CMPK1 CPNE6 DYNC1I1 OCIAD1 ILK SEPTIN5 KCNJ6 ICAM5 RPH3A NEFL NRXN2 RAB31 MDH1 VPS25 RPL30 SLC44A2 PPA1 C1QL3 RUVBL2 RPN2 KALRN RDH14 CKMT1A GLUL ANK1 RPL24 RAB33B ADGRL1 PIP4K2A PHYHIP DST CNOT1 CADM4 RIN1 CAB39 NCALD SLC41A3 SDHB EIF4A2 COX5A AGPAT3 TDRKH PRKCG LRRC4B ANKFY1 RAB5B RAB3B ROCK2 RPS20 CAMK1 MAP1LC3A MTCH2 TRIM3 GRIPAP1 PACSIN1 RAB11FIP2 COX7A2L SLC25A1 TK2 TMEM222 DNAJB4 TPM3 ANXA4 EEF1B2 NEDD8 GRB2 MYL12A GOPC ELFN2 AP3B2 HAX1 MTFP1 PRDX6 RPL7 UQCRQ PYGM SYT17 GET4 RIMS1 DOCK4 TIMM10 TIMM22 PTPRF NAPA STOML2 MAT2B GK BSN CTBP1 SEPTIN11 ACTN4 KCNA2 CDC42 PGRMC1 RPL23A PSMD7 MMUT OXSR1 NUMBL ALDH1L1 RAB7A DCTN4 VPS53 GAD1 CDH20 ATAD1 OGDH YWHAE GFAP WDR13 ATP1B1 MTX2 GGT7 TXNL1 SLC6A17 MACF1 STXBP5 DCLK1 DMWD SOX9 HNRNPD RHEB RPL32 DLGAP2 CADM3 IDH2 DECR1 AK1 CCT8 PURA DOCK3 HOMER2 KLHL22 CORO1B RANBP9 PDK1 STUB1 TFG DNAJB2 TRIM32 RIMS4 CNTN1 S100A10 RAB6A KCNA4 NFASC DOCK9 KBTBD11 FMNL2 CCNY NECAP1 DYNC1H1 TBC1D9B ARF1 GHITM GNAS KIF13B RPS17 DTNA PTPRG CYLD EIF5 RER1 LDHA PEBP1 SYT12 TMED9 OGT MTOR LIN7B PDXK TMEM35A TCP1 DOC2A DNAJA3 PI4K2A RAB4A PSMC6 PRDX5 EXOC5 CASK ACLY SDHA SNPH CALM1 MARCHF5 FBXL20 APOE CLCN6 GLS RAB35 ESYT1 GAK STAT1 EDF1 GRIN2A COQ6 KCNC1 RPS5 MAP3K5 DNAJC13 DPP10 KRT1 EPRS1 ALDH5A1 NIPSNAP2 RPS9 SLC2A1 HPRT1 GLO1 SLC6A11 SLK TMOD2 NCK2 MTCL3 NPTN PGAM1 GPD2 RPL38 RAB14 PISD PIP5K1C LANCL2 CPNE1 DYNC1LI1 YES1 MAP1B TNS1 PPIA GNA11 DDX1 PPFIA4 AGK DGKB OXR1 MTCH1 OSBP RIMBP2 NUDC PITPNM1 AFG3L2 COPB2 COPS4 AGAP1 TUFM RASGRF2 RTN4 PGD AVL9 CDS2 LRRTM4 TANC2 AP1M1 ERMP1 CARM1 MBP CSDE1 SLC30A3 IMPA1 VPS26A OMG PYGB ATP2A2 NUDT11 QDPR SND1 PPM1F KIF21A IARS1 NAMPT ITGB1 RGS7BP ANXA11 RPS16 GABRA3 RAB5A VAPA AIFM1 ATP2B3 RAP1GDS1 PHB2 GRM3 RPS14 RAB22A ARHGEF9 ARHGAP32 ILDR2 KIF5C HNRNPA2B1 FKBP1B CDK5 GMFB GNA12 RABGAP1 ADAM11 NEFH MOG HSD17B4 TPM1 CEP170B RAPGEF2 FLRT2 ATP9A ANXA1 TIMM8A WDFY1 DNAJA2 CDIPT SNX30 HK1 PCDH1 CHORDC1 GSR PADI2 NCS1 MCCC2 ATL1 RABL3 MBLAC2 SCAI PAK1 SYNPO DDOST ERBIN PRKAR2B ADCY1 TMED10 CHMP2A GRM1 SLC12A6 EXOC3 ATP6V1H SCAMP3 IDH3A SUCLG1 HPCA HNRNPR ARHGEF12 TOMM40 PEX14 PFDN2 CAMKK1 SH3GLB2 PALM VAT1L NDUFB3 PGM2L1 GNG5 MFF ARHGAP21 AK5 GDAP1 CUL3 TRAPPC3 EPHB2 PPIF AMPD2 ACTN1 PSMD12 SIPA1L1 RACK1 RPL6 FKBP3 IARS2 NDRG1 SLC25A12 TPPP PPP1R7 GIPC1 HIP1R ASAP1 TUBG1 EPHX1 PDCD6IP PPP2R1A TMEM132B TOMM22 GPHN MINK1 TIMM23 CPNE7 LINGO1 ATP6V0D1 MCU KIAA1217 PGK1 OLA1 SNTB2 CSNK1D UQCRC2 VPS35 GRK2 OGDHL YARS1 FH CKAP5 LIN7C IGSF21 PGAP1 TENM2 CALU DDX3X TUBB CACNG3 VIM HRAS STOM CCDC177 FSCN1 ETFDH EIF3C GABRB2 SURF4 CSNK2B CTNND2 SAR1A ARL1 GLOD4 ENO2 MTX3 FRRS1L MAP1LC3B PRKCA ME2 AFDN SGTB OGA GRM5 CYFIP2 CNP LSAMP DARS1 STX8 HAPLN4 KCTD12 ARL2 PPME1 ATP6V1C1 PTPRD NTM HDLBP MAP6 RPL22 PPP1CA CAMK1G WASF1 UGP2 SNX2 SCAMP5 MFN2 ARPC4 GRM2 CLPTM1 CDH11 LGALSL ACTA1 GSK3A GANAB DAGLA CALB1 PPP3R1 ADGRL3 HSPA4L AUH CYC1 TRIO PGM1 OSBPL2 DCTN1 PCMT1 ABCB8 VDAC2 CRAT GSK3B ABHD12 EPHA4 APBA2 NT5E HSPA4 SLC25A24 TMEM11 ATP5F1B PEX19 PTPRN2 UBA1 GRM7 RPL26L1 PTPA TNPO3 PLXNA1 RMND1 UCHL5 STK39 WDR7 TMEM65 RAB3C MAPK8IP3 SLC17A7 CLINT1 MSN ARCN1 RPS4X ANKS1B GNB5 NDUFAF3 CCDC6 SORT1 PFN1 ATP2B1 LGI1 PTP4A2 AP1B1 GABBR2 PSMA6 ARL8A BRK1 SCRN1 FARP1 KCNA3 TMEM160 CDKL5 NFS1 DLG1 EHD1 RDX ARHGEF7 CLASP1 SRI GOT2 CCT6A VAC14 CPNE4 S100B DNAJA1 EXOC4 PSD3 VAT1 HAPLN2 EPN1 LRRC57 GNAI2 CSNK1G3 ACADVL HSD17B8 TUBB3 MYADM GUCY1A2 EZR MYH10 RTN3 TRAPPC2L CORO1A GAPDH SNX4 PSMB5 ADGRB2 KIF1A IPO7 CYB5R3 TMX4 ELAVL2 GNL1 PPP1CB NADK2 SBF1 RELCH GBA2 PRPS1 GNPDA1 TUBA1A ABCE1 PELO EFHD2 SLC27A1 SCG2 UBXN1 PRKRA ICA1 PTPRN CS CTTN RAPGEF4 PACS1 PODXL2 PRRT1 RPL12 RAB15 TUBA4A NDUFAB1 CAND1 DDX39A STIM1 DAD1 COX7C RPL18 GRIP1 RHOT1 RAB11B ALDOC STK32C GPC4 SHTN1 NDRG3 GLRX5 NDUFS1 AIP MYO18A VPS26B CTNNA1 RANBP6 TOMM70 RAP1GAP2 SMAP2 TECR MAPK1 STX4 VPS52 ARHGEF6 BCS1L DNAJC19 TNPO2 SHISA6 WASHC5 PEF1 ACACA RPS10 SLC27A4 KIF3B ATP2B2 RPL23 VCPIP1 MAP2K1 LASP1 ITGB8 SLC9A1 ANXA6 RPS19 NTRK3 DCTN2 CFL2 SAMM50 SLC25A5 EPB41L3 SCRIB USP7 RPL18A SEPTIN4 STIP1 DNM1 GRIA4 PANK4 PTPN9 SLC39A10 VTA1 HSPA5 NAPB GPD1L PCCB AKAP10 GPI PRKAR2A APBB1 RTCB HSPA8 CLASP2 GNG2 CNTN2 DPYSL5 SIGMAR1 ABLIM3 SEPTIN9 SYT3 ADD3 DDB1 DCAKD LRRC40 CADM2 DPYSL3 PDK2 CDC42BPB ARHGEF2 SLC25A3 CHP1 RAB5C PAFAH1B3 PDAP1 CPNE3 OPCML EMC2 RAB6B COPS5 EIPR1 BECN1 GPSM1 DRG2 CHMP3 UQCC1 BRSK1 ARPC1A RBSN WASL NDUFA13 GAD2 FAU RAP2A SYP ELOC PLXNB1 SLC12A2 SLITRK2 BAG6 TRAPPC1 ALDOA SFXN1 BMPR2 SEC23A PTPRS KCNA1 P4HB CPNE5 DIP2B ANXA7 ABI1 COPA MPC2 FYN BCKDHA LRRC47 RPL27 PRKAR1B STXBP3 NDEL1 PEX11B CACNA1A DNAJC11 GDI1 MYO1D PGRMC2 MRPL22 IMMT VAMP3 IPO9 ATP6V0A1 CSNK2A2 PIP4P1 RAP1B GOLGA7B MAPRE3 AP2A1 CLTC RLBP1 PLCL1 MYH14 RIC8A PLCB1 SPTBN1 PI4KA ARL6IP5 CSK SNTA1 USP9X EGFR PTK2B MAPK3 CADPS ANXA5 LRRTM1 CYRIB COPS3 RANBP1 UBB AP2M1 PSMD4 TPI1 CCT3 BRINP1 PAICS CYTH3 RPL11 TM9SF3 NEDD4L UBE2K PKM TIMM50 SHISA4 MAP7D1 RAD23B GAS7 DLD HPCAL4 AHNAK2 SYN3 MAPK10 CROCC PAFAH1B1 ARFGEF2 BSCL2 FLOT2 CPLX2 PRKAR1A RAB2A ASAH1 NKIRAS1 TENM4 EEF1A2 CAMSAP3 DLAT CTNND1 TMEM94 CACNG8 ALDH6A1 CRYAB CTNNA2 MRAS RAB3A CCT7 GCSH PSMA4 NRXN3 HCCS MTPN PSMC4 STRN KCTD21 EEF1G ALDH2 WDR44 SYNJ1 SLC25A11 FAM81A ADAM23 HDAC11 THEM6 SUOX REEP5 BCKDK GNB1 SULT4A1 STX6 TSC2 TBC1D17 EIF4A1 ELOB DMD SNX3 PPP6C PITPNA PPP3CB ABCD3 LAP3 TAOK1 LRRC73 DNAJB6 GRIK2 PEX5L EXOC6B HSPA2 SLC6A1 TUBB2B RPSA TRAP1 PSAP ATP6V1F HTRA2 LONP1 UBXN4 SCAMP1 PFKL GAPVD1 RPLP0 PTPRE MAOB PCYOX1L PSMC1 KIFAP3 SMAD2 NPTX1 ACOT7 NWD2 SACM1L FIBP CNTFR ERC1 CYP46A1 HEBP1 TIMM9 ASIC1 DLST MAP2 VMA21 ACTR3 KRT10 MARK1 SYT2 NRCAM SCN2A MAP1A VPS45 ABR ABI2 KCNQ2 RAB21 CAMK2D GSTM3 RPS3 PTPRA PPP3CA SEC14L2 BRSK2 PNPLA8 RTCA PRAF2 SV2A KCND2 GPR158 KCNAB2 VAMP2 SPTB RPL10A SESTD1 COPB1 FECH AK3 NDUFA8 DGKZ ATP6V1B2 NRBP1 RPS13 ANKMY2 ATP6V1A PHB1 RPN1 HSPH1 NEO1 POR AP2B1 PPM1E MADD INA PRDX4 PDIA3 CBR1 CAPNS1 AARS1 PLXNB2 PCDH7 BIN1 LIMCH1 CAPN1 SNX5 CLCN3 LANCL1 PRUNE1 MAGI2 CCT4 CLPP IDH3B HSP90AB1 RPL9 FBXO41 RAC3 CYFIP1 PPP2CA RAPGEF5 RPS15A CKB CTPS1 SV2B SRC PIP4K2C SMPD3 NLRX1 SNCB FUS RAB24 ADCY2 NF1 VPS16 NPTXR ATP1A2 ITPKA TBCB ACSL6 TAGLN3 RUVBL1 DLGAP1 HMOX2 ACTR1A CAMK2G SLC1A2 RPL36 IPO5 STXBP6 MLEC RPL15 SPTAN1 RAP1A TFCP2 PLP1 PLCD3 RABIF SLC25A42 RALA HNRNPA3 ATP6V0C PPIB RAB3GAP2 RASAL1 FAM171A1 ALDH7A1 HUWE1 PRR7 PRXL2A DLG3 PSMD11 CHCHD3 ABCF2 COQ5 HM13 CHL1 RPS3A DPM1 WIPI2 VCAN ARMC1 AGL ARPC2 LMO7 KARS1 ABLIM1 ACTR3B MTMR9 PRKCB TMED7-TICAM2 CASKIN1 SPTBN2 ATP5F1A YWHAB ACTG1 GNAQ TPD52L2 KLC1 GDE1 TMED5 UBA5 AKR1A1 SEZ6L2 GABRB3 SLC44A1 ABCG2 PA2G4 XPO1 BCR ENO1 AP2S1 AGAP3 SRGAP3 FBXO2 PSMB1 CADM1 SDCBP PFKP FKBP8 SUCLA2 PHGDH RASGRF1 TTC7B EPS15L1 NNT CSNK2A1 PRDX1 PFN2 MPP2 CRTAC1 RUFY3 HSPA12B GNAO1 ERC2 SMAP1 PYCR1 ARHGAP35 FAM171B YKT6 PSMD8 SYNJ2BP SYNCRIP STX17 ATP6V1G2 GABRB1 EPB41L2 SLC25A23 TJP1 CAPZB PSMD3 NDUFV2 ESYT2 NDUFS8 DCLK2 RPS28 WDFY3 SCFD1 NCKAP1 IMPDH2 SLC30A9 CAPZA2 NDRG2 VPS51 STX1A NEK7 GABARAPL2 ROGDI PTEN FKBP1A PRKAA1 AGAP2 EMC1 TUBB4A RHOG ADCY9 SPCS3 DYNC1LI2 ARFIP2 PFKFB2 KIT SHANK1 SYNPR SEPTIN7 WDR1 PLCL2 CLTA ADAP1 TUBA8 ACSL1 SNCA UQCR11 SFXN5 ELMO2 PLPP3 DNM1L SLC25A27 GRIA2 RAB9B ARHGDIA TUBB6 VCP CPE SNAP91 MYL1 NDRG4 CACNG2 KATNAL2 NETO1 SHANK2 SLC4A3 CIT DLG2 HSPE1-MOB4 GNG3 GPM6B REEP2 RPL13A MLYCD GPR37L1 ERGIC1 NDUFS2 OSTF1 TMEM163 HERC4 TAB1 SLC4A10 PABPC1 APPL1 TRAPPC6B GUCY1B1 TMEM33 PRDX3 FSD1L ETFA TESC ARPC3 MTMR1 CHMP6 RAB12 GBE1 GJA1 PIN1 ACSL3 MPRIP LRPPRC TIMM44 USO1 IST1 PGAM5 MAP2K4 RRAS2 SNX1 NSF HSPE1 HAPLN1 RALGAPB SORBS1 OLFM1 GABBR1 HBA1 DNM3 VDAC3 HOMER1 UGGT1 CACNB2 GRIN2B AMPH EFR3A LLGL1 ALCAM SRGAP2 MLF2 AHSA1 ARFGAP1 PAFAH1B2 IDH1 CACNA1B LY6H GNAI1 ABHD16A CFL1 PREP SSR4 LRP1 ERP29 RPL27A ATP1B2 MAPRE2 WFS1 AIMP1 KPNB1 OXCT1 PLEC CANX LRRC59 RAN RPS8 PSMA1 CNTNAP1 AGPAT1 ATP6V1E1 EIF4E CACNA2D1 NCKIPSD HSP90AA1 PRKAB2 WDR47 LACTB TRAPPC4 ACAD8 INPP5A GPX4 PSMC3 PDHB CDH2 RPL4 H2AZ2 GABRA5 MAP2K6 AGPAT4 CLTB CDK14 CRACDL ERLIN2 EEF2 ABAT UQCRC1 FAF2 SRPRB SLC12A5 CISD2 C2CD2L PRKAG2 TLN2 HNRNPK RAB1A CAP1 PPP1R9B MCF2L CAP2 NDUFS3 PRKCE ADD2 PLPPR4 DIRAS2 CLVS2 MICU3 APMAP DTD1 SEC31A LRRC8A WDR37 SLC9A6 PKP4 CNN3 CDC50A EXOC1 RAB2B AP3D1 ACAN NIPSNAP1 SLITRK5 TNR CISD1 KCND3 EFR3B ATP1A1 USP46 TOMM40L EHD3 PPFIA3 GABRG2 KPNA6 ACOT9 CACNB1 TIMM13 ATIC DAAM1 PFKM ANK3 PDE4B CACNB3 ARRB1 STRAP CYRIA NECTIN1 DTX3 SGTA SH3KBP1 CAMKV SEC22B NAP1L4 ADGRB3 CCT2 SYT7 SORBS2 STX16 DNAJA4 PTGES3 SCP2 RNF11 ITSN1 LETM1 GNB4 USP5 ACAA1 PTPN11 PDHA1 TBC1D15 RTN1 HADHB PEA15 UQCRB TMT1A NIPSNAP3A SYNGAP1 ARL8B DDX6 MAP4K4 SLIT1 KCNMA1 PSMD6 SLC4A4 EMC6 MMS19 DDAH1 DPYSL4 YWHAQ CACNA2D3 CPOX RAP1GAP VCL REEP1 PPP2R5E ARPC5L IQSEC1 TNC TAOK2 EIF4G3 ABHD6 MYLK NRXN1 PICALM WDR48 STRADA GABRA2 PPIL3 AGFG1 ANXA2 SLC25A25 FHL1 HNRNPH3 PSMD13 RAB18 CAT TMOD1 STMN1 RPS6KA3 COX6B1 GSTP1 RPS12 PRKAA2 UBE2N COPS7A SGIP1 H4C1 ME3 G6PD GSN IQSEC3 ARHGAP39 PICK1 HADHA UCHL1 HSP90B1 COQ9 CCT5 GLG1 CDH10 RPS2 VBP1 PSMA2 CRMP1 SRCIN1 RAB10 SH3BGRL2 CAMK4 PNPLA6 RAP2B SLC7A14 CAMK1D ATP5MK GLUD1 RPS6 LIN7A SLC22A23 QKI OTUB1 OLFM3 PDE1A SNAP25 EIF4G2 NDUFS4 PSMA5 ACSBG1 ANK2 KIF3A BCAN CACNB4 SPTBN4 STXBP5L SYN1 ACTR2 PALM2AKAP2 HPCAL1 LRRTM2 CPNE8 RAB1B AP3M2 PDIA6 DBN1 SH3GL2 GNAZ CAMK2B ALDH18A1 ALDH1B1 RTN4IP1 SLC25A46 PPP2R2A ITFG1 NCAM1 NAP1L1 AAK1 HNRNPA1 OPA1 ACO2 SH3BGRL3 NME3 SEPTIN6 CTNNB1 ATP2C1 AP2A2 TMEM43 MAPK8 GRIA1 GPD1 KIF2A ATP6V1D YWHAG PDE2A NCAM2 DMXL2 ACTR1B RTN4RL2 ARF6 SH3GLB1 AHCY CNDP2 GRIA3 SH2D5 CAMK2A NRAS HDHD2 SNX17 DAG1 AHNAK DGKG GDI2 GNB2 PPP2R5D CYB5A PDE4D CLPB RAB27B ATP1A3 CNIH2 OSBPL8 VPS33A TPT1 RRAGA SKP1 AKAP7 LAMTOR2 PCBP2 AHCYL2 SLC32A1 PIP4K2B MIF FAM131B RAB33A NCEH1 DBT UBR4 AHCYL1 TOM1 VPS4A MYL6 SFXN3 VSNL1 RCN2 CDH13 PCDH9 PIK3R4 RHOA OAT ARL15 AP1S1 SLC22A17 FBXL16 GNG4 GIT1 YWHAZ CAPZA1 ACTN2 ACBD5 LYPLA2 KIAA0513 GPM6A COXFA4 STXBP1 SCN3B RPTOR RPL10 ITPR1 PSMD14 SLC6A7 ATP8A1 STRN3 SKIC2 HSPA9 L1CAM HYCC2 ACP1 NHERF1 NLGN2 MOB2 RGS7 PC CSNK1A1 CC2D1A CAPRIN1 DDX19B RPL17 NCAN TRAPPC9 MYH9 ATP8A2 PPP1CC GPC1 EXOC7 SLC25A13 CALR RO60 SVOP STX1B HACD3 KCNJ3 EIF4H COQ10B SEPTIN8 RAB3D PHYHIPL CSE1L PRKAG1 KIAA1549 MTMR2 DLG4 MYO5A PPIL1 APOO FARSB RGS14 TMX2 RAB11FIP5 NPEPPS DNAJC5 UNC13A EXOC2 SBDS WASF3 SHANK3 PDK3 SYN2 KPNA3 RYR2 STK38L TP53I11 IQSEC2 GRIN1 LRRC7 MTFR1L ABLIM2 MDH2 PSMC2 GABRA1 PCCA NME2 TBK1 SNX27 RUNDC3A DPP6 FLOT1 NAPG PPP2R5C DYNLRB1 NLGN3 CSPG5 SLC8A1 SLC25A20 GNA13 SCN1B ARHGAP44 PFDN5 SIRT2 CORO1C EPB41L1 GNAI3 GET3 DNAJC6 PTPN23 YWHAH NEFM PTK2 PTPRZ1 BAIAP2 S1PR1 MTHFD1 PPFIA2 MAT2A AP3S1

Column: Table_2.XLS-sTable2_proteins_Mouse_Rat_vs_M-gene; Table_2.XLS-sTable2_proteins_Mouse_Rat_vs_M-gene_label
Caption: Supplementary Table **S2**  SWATH data tables for the rodent vs. primate comparison in Figure 2A  Click here for additional data file
Genes (1628): STMN1 VPS26A RPL27A SNX5 OCIAD2 DTNA GABARAPL2 CUL5 GPI PHB1 CSNK2B REEP2 PSME1 SLC9A6 SNPH STXBP5 PSMA5 CRYAB RHEB GPS1 CBR1 SYN3 TNIK ROCK2 SLC25A23 CAMK1G MICU3 BIN1 NDUFA8 FKBP3 SCN3A TUFM OXR1 MARK2 VDAC3 NSF ABLIM1 EXOC2 SYT7 FBXO2 PDE1A MAP2K4 PPP3R1 PRRT3 APOE UBXN4 HACD3 PPIB HRAS NWD2 KRT1 PTPRG MAP6 PTPRD RABL3 ME3 CAMK1 ST13 CHMP7 SKP1 EPHX1 RMND1 SND1 CLPB MINK1 S100B HSPA8 RPTOR HYOU1 PSMB6 SCN2A NRXN2 LRRC4B BSN C2CD2L KATNAL2 SNCA PTPRZ1 DNAJB2 CDIPT WDR7 TMEM35A IQSEC1 MICU1 SH3GL2 AGAP2 GABRA4 SIRT2 NEFH DNAJC11 RPL30 COX7A2L RPLP0 APOO INPP5A LIN7B BCKDK PDCD5 SPTB SEPTIN8 LASP1 PLXNB1 RTN1 ATP2C1 CNP VCP YWHAH GRIP1 NCAM2 RPL15 GNAI3 NNT NPTXR NCKIPSD SH3BGRL3 SLC25A5 SCRN1 ATP2B3 ADD3 OLFM3 NAP1L4 NECTIN1 GPC4 PICALM TIMM13 NTM TWF2 YARS1 PKP4 RDH14 DSTN UNC13A PSMB5 TESC TRAP1 CORO1A PCCB DNAJC5 PDE4D WDR47 GNAQ ANXA1 TFG PSMA4 ICAM5 FKBP8 CNKSR2 KCNJ3 LRRTM1 DDX3X RPH3A SLITRK5 MAPK10 CAPZA2 RAB5A STUB1 LONP1 MAPRE3 NEBL RAB3B MAP1LC3B SEPTIN4 EIF3C PDIA3 EXOC3 TUBB3 GHITM MTHFD1 IDH2 PCDH7 SLC4A4 KLHL22 AARS1 STX6 PSMA2 CCT2 PLXNA4 ERMP1 ALDH5A1 EHD4 NEFL GRIK2 GABRA1 ANKS1B FAM171A1 SLC6A17 TPPP RIMBP2 ACAA1 FARSB SPTBN1 CADM1 ACTN1 EEA1 LDHA PBRM1 YKT6 CDH2 ARL6IP5 FAM171B ACAD8 LRRC59 DCTN4 SNX1 TMEM11 TIMM50 TIMM23 NDEL1 WASL INA PPP3CB PPP6C STIP1 PGAM1 NLRX1 LACTB VGF CDH11 RHOT2 PSMB1 RPL38 PDE1B SLC17A6 TRIM3 DDX1 SH3GLB1 VAPA MTFP1 HNRNPK ERC2 ATL1 NCDN SLC22A23 MAPRE2 RAB6A ACTR3 EPB41L2 RAD23B NFS1 UBA1 TPT1 PHYHIPL PPP2R5C SIPA1L1 CDC42 SEPTIN6 ABLIM3 CDK5 TOMM40 EZR DHODH PSMC2 TNPO2 DST GNB5 OXCT1 CCDC6 CTTNBP2 ANXA11 KIF2A ATP1B2 EXOC4 AGPAT1 LIN7C DDOST PCDH9 GABRA2 SYNPR IPO5 VPS4B PRKCA EPHA4 SLC8A1 OLA1 FLOT1 TUBB ATP6V0A1 PRDX5 PAFAH1B1 LRRC73 RDX ATCAY RPS3 ACADVL MTX3 NME3 ALCAM ADCY2 ARPC5L PHB2 SNX4 SUCLA2 SNX27 NRCAM ELMO2 SRC PRMT8 HSP90B1 ACTG1 CACNB1 PDE2A DPP6 PYCR1 ALDH6A1 ARHGEF6 HDAC11 NAPG GRIA1 PSMC6 COPS5 DRG2 PSMD1 RAB33B FKBP1A RPL17 GNL1 NEDD4L KRT10 PPME1 P4HB CYB5A VPS51 KCNA1 GRIPAP1 ARHGEF9 PDIA6 CADM2 ACTR1B GDI2 GK ARHGAP39 GRB2 GMPR TUBA8 UQCRC1 GABRB3 MDH1 MTFR1L TMEM33 COPS4 EIF4B RPL26L1 PLCD3 RHOT1 HSPH1 SYNJ2BP PTGES3 PCP4 EPB41L3 PRKRA WFS1 ARHGAP32 UQCR11 TUBB2B PDHB ACSBG1 SCAMP3 RAB18 RAB11FIP2 WDR48 MOG CACNB4 RPS6 RAPGEF2 ARHGEF7 ENO2 VPS35 PSMD3 AAK1 GIT1 RAB11B OMG ALDOA SNX30 ELAVL2 HAPLN4 GNPDA1 KIAA1217 PAK1 HNRNPD GNAI1 MYO6 WDR13 RAB14 DLG3 NECAP1 MTCH2 AIFM1 UGGT1 CALB1 ATP2B2 ADD1 AK1 CCNY MAP1A OSBPL2 VAMP2 HPRT1 PRXL2A GNG13 KIT ADK SCAI EMC1 HOMER1 GABRA3 GRIN2B PRDX3 CYP46A1 NIPSNAP2 AMPD2 COX7C DGKZ FSCN1 STIM1 COQ5 NDRG2 NOS1 TMOD2 SUCLG2 CTPS1 L1CAM PADI2 RPL7 SLC6A7 GRK2 TXNDC12 RAB1B C1QTNF4 SLC25A13 ADAM11 DMWD YWHAZ ACTN4 GSK3A PIP4K2B RAB1A PFKP CAPN1 CACNB3 DOCK9 EPN2 HMOX2 GNA12 RPS14 CAP2 CTNNA2 RAB2B DTD1 PRKAR1B OTUB1 GABBR2 SUOX DMD GABRB1 BCS1L CACNG3 MAOB HNRNPA3 ARL2 ELOB PDXK RAP2B GOLGA7B POR KCNMA1 SH3BGRL2 SYT17 PGRMC2 SVOP GPM6A ATP6V1A ALDH7A1 ATP6V0C AP3S2 SCN3B KLC2 STRN3 AP3M2 AGFG2 RAB10 YES1 CDC50A TIMM44 UQCRQ CLCN3 SMPD3 RPL13A EHD1 RABGGTB ANK1 GLS RTN4IP1 ITGB1 SLC2A1 CTTN GPD1L FIBP TDRKH WIPI2 FAHD2A ACOT9 MAPK1 APPL1 NTRK3 AHCYL1 DLGAP1 NDUFS4 TM9SF3 GSTP1 LRRC57 SLC7A14 KIF3B GSR GNG12 CPNE7 RPN2 CAPN2 PPIA PSMC3 MBOAT7 GPR158 TMEM160 ARL8B NCEH1 NUMBL NDUFV1 CC2D1A HSPE1 MAGI2 RPS16 GAS7 VAMP3 EXOC6B ATP6V1B2 NAPA BRK1 SCFD1 LINGO1 CKAP5 AMPH HPCAL4 RTN3 PTPRN HSPE1-MOB4 ANXA6 IDH3B PPP1R7 ANK3 PTP4A2 RPL12 SYT12 CORO2B CHEK1 GFAP LRRTM2 ADGRB2 DECR1 RAP2A AGPAT4 DPYSL5 PGS1 NFASC NARS1 GLUD1 SNCB ANXA3 PSMD8 PSMD6 CYLD CEP170B ADAM23 ARF6 ARL8A ASAP1 CACNG2 ARPC2 PTK2B EFR3B CMPK1 MYO5A TRIM32 PA2G4 UBE2K CADPS PDCD6IP APBB1 PSMD4 ATP5F1A LGALSL SNX2 CKMT1A GNG4 DNPEP MIF SRCIN1 GPD1 CCT8 PLPPR4 FH LTA4H SPCS3 PEX5L SLC25A1 CAPZB PEA15 CYB5R3 TXNL1 VPS13C ERGIC1 H4C1 PRR7 PPP2R5D DLG1 RAB21 MLYCD AFDN SLITRK2 ACTR1A CADM3 ERBIN CAMK1D CYFIP2 ASTN2 DAG1 RABGAP1 PACSIN1 CSNK1G3 RAB3C NCS1 STX8 IDH3A DDB1 RPL4 MPP2 PTPA CASK PHYHIP ABHD16A MYLK HSPA5 PRPS1 NDRG1 AP2S1 PGRMC1 RAB15 GPHN SYP CISD1 KIF21A ABCD3 ERC1 REEP1 AHSA1 KCNC1 SORBS1 DNAJA1 RPS15A TRAPPC4 WDFY1 ATP1A2 CNOT1 ERP29 WASF3 STX4 PTPRE RPS12 SGTA ACP1 GNB4 CSNK2A1 RTCB GRM7 CANX CLCN6 GNG3 EPB41L1 RPS11 SV2A LMO7 USO1 ATP8A1 TMEM163 TRIM2 ACO2 IPO7 CNTNAP1 RAB27B DCLK1 PCK2 FLOT2 EXOC1 YWHAB AGL ATP5MK TWF1 NCKAP1 PSMA1 ENO1 TUBA4A GANAB STXBP3 PRPSAP2 ADCY1 GNAS SORT1 IGSF21 DOC2A GLOD4 OPA1 GAPDH SLC12A2 PSMA3 DLST SLC6A11 CSPG5 NEO1 OPCML ADGRL1 DOCK3 ABHD12 ARPC5 VPS53 SEC23A FBXL20 NPTN ANXA4 SCN1B ITGAV PSMD11 PCYOX1L PPP5C CDKL5 GMPPB USP14 EML1 RAB24 NDUFS8 NLGN3 CHORDC1 PYGB MBLAC2 NAP1L1 MAP1B RALA BMPR2 KIF13B DDAH1 ARPC4 ATP1A1 HSD17B8 IQSEC2 SEPTIN5 FAF2 KIAA0513 BRINP1 TMED10 OSBPL1A SV2B STX17 CAMKV CROCC GNG2 ABCB8 LANCL1 CSNK2A2 EPHB2 HSPD1 CRACDL TBCA USP9X TNR DNM1L CFL2 TPM1 ALDH2 TBC1D17 MYL6 BSCL2 GLTP ATP5PO GGT7 NUDC ATP6V1F MTMR2 GAD2 GPX1 EIPR1 NDUFB3 TENM2 ATP9A CPNE6 CAT PLXNA1 SH3GL3 HNRNPR HSD17B4 RPL9 DNM1 CPNE4 CLIC4 SNTA1 RPL32 HSPA12B SPTBN2 AUH RELCH DCTN2 SEC22B ADSS2 PI4KA RPS20 RAB3D TJP1 MTX2 DOCK4 TMED7-TICAM2 SPTBN4 ITFG1 RACK1 PPA1 PPP1CA CHP1 CIT RPS2 PRKAR2B GGA3 CAB39 MDH2 GAK MACF1 AGK DYNLRB1 PAICS PRDX6 ACTA1 CKB RAB3A ARHGAP1 PCCA DNAJB4 NF1 CDK14 CAMK2D CNN3 DYNC1I1 COX5A CLVS2 GNB2 TMOD1 RPS10 SCG2 PPP2CA CYRIA GPC1 SLC30A3 CACNG8 MYH10 GDI1 MARK1 DGKG FUS SNAP25 GRIN2A ARRB1 MPC2 ASIC1 ITPR1 IARS2 APMAP RO60 PTPRA ARHGDIA ANK2 NSFL1C SLC25A46 YWHAE ARF1 GPR37L1 CLASP1 PICK1 NEDD8 ITGB8 CALM1 RPS17 STXBP6 MYL12A MAPT PSMD2 GABRB2 SHISA4 SFXN5 SNX17 TRAPPC10 PPM1H CRYZ PDAP1 DAGLA LETM1 SLC25A25 RPL27 CAMK2B AP2A1 RAP1GDS1 ATP6V1E1 ITSN1 SLC25A3 SYNCRIP PSMC5 SLC30A9 KBTBD11 SUCLG1 COPS2 TOMM40L CHL1 ATP1A3 BAG6 ARHGEF2 KIAA1549 LY6H PNPLA8 RAB23 NDUFA3 AK5 ETFA CYC1 RPSA ACOT7 CPNE5 SNX3 CACNA2D1 CDC37 WASHC5 CAMK2G TTC7B ABI1 AP2M1 VCAN GJA1 TRAF3 TIMM9 ARPC1A MAGI1 PPM1E GNAZ GPM6B EMC2 DLGAP4 RPL13 CLTA RAB6B SEC14L2 GSK3B ACTR3B ATP6V0D1 GLUL PGAP1 SH3GLB2 AP1M1 ANXA7 SNAP91 DCLK2 EXOC7 LLGL1 RASAL1 GNA11 PODXL2 RPS9 SYNGAP1 SLC4A3 AHCY ALDH1B1 RAB4A GSTM3 PRMT1 HBA1 SYN2 CAMLG RAB2A DPYSL4 COXFA4 PFKL MTPN SRI CRKL RAP1B CNTN1 SFXN3 DAD1 TPI1 GNB1 ARFGAP1 QDPR NRXN3 DNAJC13 AFG3L2 OGDHL AKR1A1 YWHAG PGD SEPTIN9 NCALD ITPKA SLC25A52 SGTB CAMK4 TLN2 TRAPPC3 RPL14 ATP6V1G2 PHGDH EDF1 MAT2B DNAJC6 UBE2M SRPRB WDR37 RAB5B DNAJA2 FHL1 RPS4X RAPGEF4 UQCC1 CSE1L NDUFA13 EFR3A THEM6 PRKCE PPID PCBP2 RPL18 SYT3 KPNA3 DAAM1 LAP3 PSMC1 SLC1A3 GRM2 SDHA CSNK1D ADGRL3 CNTFR PLCB1 SHANK2 TCP1 PC ATP2B1 UQCRB MYO18A PACS1 PPP1CB SLC17A7 NRAS GABRG2 ALDOC MAT2A RPS5 CDH10 ATIC ENO3 HDLBP CS DNM3 EEF1G CALU HAX1 VPS52 NCAN RAB7A EHD3 KALRN ACSL6 RPL22 GNAO1 FRRS1L PFDN2 DLG4 ILDR2 ATP6V1G1 CACNA1E PFKM AGAP1 TRAPPC1 PYGM TANC2 IDH3G NME2 PARK7 ATAD1 ECHS1 SLC22A17 LARP1 CAPNS1 ABCB7 PTPN9 RNF11 KCNQ2 PSMA7 GNA13 SCP2 KIF1A PEBP1 NTNG2 C1QL3 ILK OGT CTBP1 GRIA3 RPL10 ABI2 PALM2AKAP2 RPS19 PLS3 ACSL3 PIN1 RYR2 AIP TRIO NT5E DNAJA3 PRKAR2A SEPTIN7 DIP2B EIF4G3 RGS7 NDUFS2 SLC12A6 SLC9A1 ABHD6 PCDH1 IQSEC3 PEX11B TECR PRKCB ITPA ERLIN2 SACM1L GRM1 LRRTM4 DLD CLTB TMED9 PURA EIF4H PFN1 SYT1 VCPIP1 ATP6V1C1 GOT2 ATP1B1 STX1B UQCRC2 CCT3 ELOC HADHB SEC31A PPP3CA VAT1 GABRA5 SLC6A1 HEBP1 USP5 SURF4 PI4K2A EMC6 CACNA1B NETO1 PGK1 TOMM70 SULT4A1 FKBP1B UBA5 GPX4 DYNC1LI1 DPYSL3 RAP1GAP OGDH PLP1 LYPLA2 ARHGAP44 UBE2N BAIAP2 MTMR1 CTNNB1 CRAT OSBP SNX12 CDH13 HIP1R UBR4 DYNC1H1 KLC1 DLG2 DCTN3 AP1B1 MYH14 SCAMP5 SORBS2 PSMC4 GDAP1 CNDP2 EFHD2 SLC25A11 NLGN2 HOMER2 TMX2 TENM4 EIF4A2 MLF2 MAP2 NUDT11 SLK CYFIP1 PAFAH1B2 SLC25A24 VDAC1 VIM RPL36 VSNL1 NEFM STX16 AP2A2 TUBG1 CLASP2 MCCC2 CALR AGPAT3 DNAJC19 AK3 KCNA3 ARPC3 GRM5 AP3B2 PSMA6 CNIH2 RGS7BP TUBA1A ATP8A2 UBB MCU COX6B1 HYCC2 PPP1CC SAMM50 ABAT CTNNA1 SYNJ1 MYADM NDUFV2 SDHB RASA3 MAP7D1 ERMN SHANK3 GAD1 SSR4 GMFB COPS3 LRRC4C ACSL1 GFRA2 AP2B1 LRRC8A TAOK2 RHOG WDR1 CORO1B CTNND1 KCNA4 SEPTIN11 EGFR STOM PTPRN2 SFXN1 PABPC1 SYN1 SLC12A5 AHCYL2 ETFDH CPOX MTOR KIF5B PITPNM1 CEP170 FBXL16 SYNPO SRGAP2 CADM4 ANXA2 HSP90AB1 HSPA4 SLC44A1 EPS15L1 RPL10A PTK2 KCND3 RCN2 CASKIN1 CRTAC1 RPL7A NDUFAB1 MYL1 CCT4 MAP1LC3A HSPA9 PRUNE1 CCT6A RAB35 MAP4K4 RPL11 RPS8 RPS18 MTCH1 NDUFS1 PSD3 SLC25A42 VPS45 RTN4RL2 PKM VTA1 RAP1A DNAJB1 CFL1 ARL15 LRRC7 IDH1 RPS3A CACNA1A SHISA6 SLC27A1 CPE MPP3 HSP90AA1 COPS6 AGAP3 DLGAP2 PGAM5 PRRT1 GRIN1 CALB2 ACTR2 TAGLN3 EPN1 TMT1A SMAP1 SDCBP ATP2A2 MTCL3 MADD AP3D1 TIMM8A SEZ6L2 PRAF2 GDAP1L1 PTPRS GPD2 TMEM94 HPCA NAPB GDA DIRAS2 ACTN2 OLFM1 SSBP1 PRDX2 GUCY1B1 STRAP ALDH1L1 GNG5 CYTH3 TPM3 BCAN PPP2R2A NT5DC3 ROBO2 LGI1 ARHGAP21 MYH4 SLC25A12 GRIA2 RPL18A RABIF REEP5 SAR1A ACLY ACAN CRK HDHD2 ARHGEF12 PLXNB2 TMEM65 DCTN1 PIP5K1C RUFY3 NCK2 PRKAR1A SCYL2 PGM2L1 DNAJA4 ROGDI ADCY9 RANBP1 PITPNA FARP1 HSPA4L PRKCG DYNC1LI2 NPTX1 RPL24 GRM3 ME2 SGIP1 LNPEP PTPN11 TRAPPC2L KCNA2 PSMD14 HSPA2 ACBD5 TP53I11 IMPA1 RAN SMAP2 DGKB DNM2 CLPP PTPRF CHCHD3 LRP1 SLIT1 AHNAK PFDN5 OSBPL8 SLC27A4 PLCH2 PPM1F NIPSNAP1 VPS50 HUWE1 ADGRB3 TUBB4A STXBP5L NRXN1 IMMT CDH20 HNRNPA2B1 CHMP6 PDK1 RTN4 CAND1 CAPZA1 CYRIB LSAMP SLC1A2 MBP DDX6 CAMK2A PDP1 PCMT1 MCTS1 MLEC ARMC1 SLC25A20 PLPP3 DBN1 SHANK1 GCSH EEF1B2 MFF PCLO HK1 PDK2 RAB22A EEF1A2 TRAPPC6B LAMTOR2 PEF1 HADHA CTNND2 SCN1A HSPA12A NDUFS3 AKAP7 RRAS2 CPNE1 KCTD12 S1PR1 RAB12 NDRG3 VAT1L MYH9 PPM1A SLC4A10 PAFAH1B3 ANXA5 TMEM132B PACSIN2 HAPLN2 SRGAP3 CRMP1 PISD OCIAD1 STOML2 CAP1 MAPK3 VPS16 LANCL2 MSN USP46 STXBP1 KPNB1 VCL KCND2 HNRNPH3 DLAT STRN FBXO41 YWHAQ HTRA2 CLTC PSMD12 VPS26B FAM81A GABBR1 NPEPPS ATP6V1H MAPK8IP3 MARK4 BRSK1 FAU PDK3 ABR GLG1 VDAC2 SIPA1L3 CACNA2D3 PRDX1 STAM RPL23 PPP2R1A TIMM22 MRAS ABLIM2 RPS13 PPFIA2 GET3 RPL23A DNAJB6 HSD17B10 IST1 PRDX4 WASF1 UCHL1 DMXL2 DTX3 MARCHF5 GLO1 CCDC177 RPS28 CSNK1A1 NHERF1 MFN2 HSPA1B TARS1 PDHA1 CUL3 CSRP1 TPD52L2 PREP RPN1 CNTN2 PPP1R9B AP1S1 NDUFAF3 FMNL2 RHOA PPFIA3 PPP2R5E FYN SPTAN1 MAP2K1 PPIF EXOC5 EEF2 PGM1 RAPGEF5 NDRG4 DPP10 PLEC TOMM22 ATP5F1B HPCAL1 AGFG1 ADD2 CPLX2 ARFIP2 UGP2 ATP6V1D STX1A ARL3 RIMS1 CISD2 GNAI2 CCT7 SESTD1 TAOK1 TIMM10 SLC32A1 H2AZ2 RAC3 KCNAB2 SBF1 NCAM1 ELFN2 RAB5C GRIA4 SYT2 RGS14 CCT5 TMX4 LIN7A G6PD KCNJ6 KIF5C HAPLN1 CORO1C DLGAP3 CACNB2
